Paper: PMC11435619
Gene lists read by software from the paper's tables and supplementary files (Rummagene). Names were converted to human gene symbols, whatever the organism studied; row order is not kept.

Column: vetsci-11-00388.nxml-Table_1-Farm; vetsci-11-00388.nxml-Table_3-Farm
Genes (10): F7, F10, F8, ATP5PF, F5, F3, F12, F9, F11, F2

Column: vetsci-11-00388.nxml-Table_2-Farm
Genes (9): F9, F8, F5, F10, ATP5PF, F3, F11, F2, F12
